Paper: PMC7151933
Gene lists read by software from the paper's tables and supplementary files (Rummagene). Names were converted to human gene symbols, whatever the organism studied; row order is not kept.

Column: main.nxml--Gene
Caption: gp91phox or p47. The genes implicated in CGD and protein products are listed in **Table 26.2**  Genes Involved in Chronic Granulomatous DiseaseCYBBCYBANCF1NCF2NCF4
Genes (5): CYBA, CYBB, NCF1, NCF2, NCF4

Column: main.nxml--Genetics
Caption: gp91phox or p47. The genes implicated in CGD and protein products are listed in **Table 26.2**  Genes Involved in Chronic Granulomatous DiseaseCYBBCYBANCF1NCF2NCF4
Genes (7): GALNS, GLB1, HGSNAT, IDS, IDUA, NAGLU, SGSH
